Gene lists read by software from the paper's tables and supplementary files (Rummagene). Names were converted to human gene symbols, whatever the organism studied; row order is not kept.

Genes (8): STARD13, KLF3, TP53INP1, BTG2, MAP3K10, TRAF6, PTEN, GAB1
Column: main.nxml--Regulation_in_PC
Caption: the most significant biological and clinical implications of miRNAs in PC are listed in **Table 1**  Biological and clinical implications of miRNAs in PC pathophysiologyUpregulated–DownregulatedTP53INP1TRAF6HIF-1αSTARD13PTENMAP3K10KLF3BTG2TGF-β signaling pathwayGAB1

Paper: PMC9637816
